Paper: PMC6966835 (part 1 of 4)
Source: Rummagene, which extracts columns of genes from supplementary tables. Genes are given as human symbols even where the study used another organism, and not in the table's order.

Column: 40104_2019_412_MOESM6_ESM.xlsx-PCIT_ALT0ALT1_miRs-Unnamed_1
Caption: (r < − 0.50) with sets of differentially expressed putative mRNA targets (Additional file **6**)  Additional file 6: Table S6. miRNA-to-mRNA significant interactions detected with the PCIT algorithm in the AL-T0/AL-T1 and AL-T0/AL-T2 contrasts
Genes (31): ADAMTS9 ARID5B ARRDC3 ATF3 B3GNT2 DEPP1 DLC1 EGR1 ELL2 FOSL2 FUT8 INKA2 ITIH3 KIAA0408 KIAA1217 KLF15 MYF6 MYOG NDEL1 PTPA PTPRB SASH1 SDC4 SLC19A2 SMTNL2 SPIDR TBX3 TCIM TMEM98 TXNIP ZNF217

Column: 40104_2019_412_MOESM6_ESM.xlsx-PCIT_ALT0ALT2_miRs-Unnamed_1
Genes (82): ABRA AMER1 ANKRD1 ARID5B ARRDC3 ASB15 B9D1 BACH1 BACH2 BPNT1 CD163 CDH1 COMMD6 DKK2 DLGAP4 EGR2 ELL2 EMP1 ESRRA FBXL4 FBXO32 FITM2 FOSL2 FUT8 GADD45A GLA GNAO1 GPD2 HECW2 IL1R1 IL6R KIAA1217 LRRN1 MOB3A MYO19 NAV2 NDEL1 NFE2L3 NOCT NR4A3 OSMR PBX1 PDGFC PDK4 PIK3AP1 PLIN2 PPARGC1A PPIF RHOF RND3 SCD SCD5 SDC4 SDHAF1 SGMS2 SH3RF1 SLC16A9 SLC19A2 SLC35E3 SLC8A3 SLCO2A1 SLCO4A1 SOX8 SPIDR ST8SIA5 SYNJ2 TBC1D5 TENM3 THAP9 THBS1 TLE4 TLR4 TMEM120B TMUB2 TPX2 TRIM63 TXNIP YOD1 ZBTB16 ZBTB5 ZDHHC5 ZFAND5

Column: 40104_2019_412_MOESM13_ESM.xlsx-T0T1_WGCNA_Blue_module-Unnamed_1
Caption: acids content (PUFA) and polyunsaturated/saturated fatty acids ratio (PUFA/SFA), as shown in Additional file **13**  Additional file 13: Table S13. Gene co-expression modules significantly associated with meat quality and fatty acids composition traits according to the WGCNA algorithm (AL-T0/AL-T1 contrast)
Genes (2061): AASDH AASDHPPT ABCA6 ABCA8 ABCB10 ABCE1 ABHD13 ABHD17B ABHD18 ABI1 ABI2 ABRAXAS1 ACADL ACADM ACADSB ACAP2 ACBD3 ACBD5 ACER3 ACOT13 ACSL3 ACSL4 ACSM5 ACSS3 ACTR2 ACTR3 ACTR6 ACVR2A ADAM10 ADAM9 ADAMTS1 ADAMTS20 ADAMTS5 ADD3 ADGRG6 ADGRL4 ADK ADNP2 ADO ADORA2B ADSS2 AEBP2 AFF4 AFG1L AFG2A AFTPH AGFG1 AGL AGPAT5 AGPS AGTPBP1 AHCTF1 AHI1 AHR AIDA AIMP1 AK3 AK6 AKAP11 AKAP6 AKAP7 AKAP9 ALCAM ALDH1A1 ALG6 ALKBH8 ALMS1 AMMECR1 AMN1 ANAPC16 ANGPT2 ANGPTL1 ANKIB1 ANKMY2 ANKRD12 ANKRD13C ANKRD17 ANKRD28 ANKRD33B ANKRD37 ANKRD42 ANKRD44 ANKRD50 ANLN ANO5 ANXA1 ANXA4 AOX1 AP1AR AP4E1 AP5M1 APAF1 APBB2 APC APLF APOOL APPBP2 APPL1 AQP4 AR ARB2A ARFGEF1 ARFGEF2 ARFIP1 ARGLU1 ARHGAP12 ARHGAP29 ARHGAP5 ARHGAP6 ARHGEF12 ARID2 ARID4B ARK2N ARL14EP ARL5A ARL5B ARL6 ARL6IP5 ARL6IP6 ARMC1 ARMC10 ARMC8 ARPP21 ARRDC3 ARRDC4 ARSK ART4 ASB14 ASB15 ASB7 ASCC3 ASF1A ASH1L ASPH ASPN ASTN1 ASXL2 ATAD1 ATAD2B ATE1 ATF1 ATF2 ATF6 ATF7IP ATG14 ATG5 ATM ATOSA ATP11C ATP13A3 ATP1B4 ATP2B1 ATP6V0A2 ATP6V1C1 ATP7A ATP8A1 ATP8B1 ATR ATRNL1 ATRX AUH AVL9 AZI2 AZIN1 B3GALNT1 B3GALNT2 B3GAT2 B3GNT2 BACH1 BAG4 BAZ1A BAZ1B BAZ2B BBS7 BBX BCAP29 BCCIP BCL2L15 BDP1 BIRC3 BLOC1S6 BLTP1 BLTP3B BLZF1 BMP2K BMPR1A BMPR1B BMPR2 BMS1 BNIP2 BOD1L1 BPNT2 BPTF BRCA1 BRCC3 BRD10 BRD3 BRD7 BRIX1 BRMS1L BTAF1 BTBD1 BTBD3 BTBD8 BTG3 BZW1 C17orf75 C18orf21 C1QTNF7 C1orf115 C1orf52 C21orf91 C2CD5 C3orf38 C3orf70 C4orf46 C5orf22 C5orf24 C6orf120 C9orf72 CA13 CAB39 CAB39L CACNA2D1 CACYBP CADM1 CALCRL CALD1 CAMLG CAPN7 CAPRIN2 CAPZA1 CAPZA2 CARNMT1 CASD1 CASP3 CAST CAV2 CAVIN2 CAVIN4 CBFB CBLL1 CBR4 CCDC117 CCDC126 CCDC160 CCDC174 CCDC25 CCDC47 CCDC50 CCDC59 CCDC62 CCDC81 CCDC88A CCDC90B CCDC91 CCNC CCNG1 CCNG2 CCNH CCNJ CCNL1 CCNT2 CCNYL1 CCP110 CCPG1 CCSER2 CD109 CD164 CD302 CD36 CD80 CDADC1 CDC14A CDC27 CDC37L1 CDC40 CDC50A CDC5L CDC73 CDH23 CDHR1 CDK19 CDK7 CDK8 CDKAL1 CDKN3 CEBPG CENPQ CEP120 CEP170 CEP19 CEP20 CEP295 CEP63 CEP68 CEP76 CEP85L CEP89 CEP95 CEP97 CERS6 CERT1 CETN3 CFAP36 CFAP418 CFAP97 CFL2 CFLAR CGGBP1 CGRRF1 CHAC2 CHD1 CHD6 CHD9 CHIC1 CHM CHML CHMP2B CHORDC1 CHRNA1 CHUK CISD2 CKS2 CLCC1 CLDN1 CLIC4 CLINT1 CLIP1 CLIP4 CLK1 CLK4 CLMP CLOCK CLPX CMTM4 CMTR2 CMYA5 CNBP CNEP1R1 CNIH1 CNOT2 CNOT4 CNOT6 CNOT6L CNOT7 CNST COBLL1 COG6 COIL COL14A1 COL27A1 COLGALT1 COMMD10 COMMD8 COPS2 COQ10B COX11 COX16 CPAP CPEB2 CPEB3 CPEB4 CPED1 CPLANE1 CPM CPNE3 CPOX CPSF2 CRACD CREB1 CREB5 CREBL2 CREBRF CREBZF CRIM1 CRLF3 CRLS1 CRPPA CRYBG1 CRYBG3 CSGALNACT2 CSNK1G3 CSTF2 CSTF2T CSTF3 CTDSPL CTDSPL2 CTNNA3 CTTNBP2NL CUL1 CUL2 CUL3 CUL4B CUL5 CWC27 CXCL2 CYLD CYP1B1 CYP20A1 CYP2U1 CYP51A1 CYRIA CYSLTR2 CYYR1 DAAM1 DARS1 DARS2 DBR1 DCAF10 DCAF17 DCBLD2 DCLK1 DCLRE1A DCP2 DCPH1 DCUN1D4 DDHD1 DDI2 DDX18 DDX21 DDX46 DDX5 DDX50 DDX52 DDX55 DECR1 DEK DENND1B DENND4A DENND4C DENND5B DENND6A DENR DEPDC1B DGKE DHRS7 DHX29 DHX36 DIAPH2 DIMT1 DIPK1A DIPK2A DIS3 DKK2 DLD DLG1 DMAC2L DMD DMTF1 DMXL1 DNAAF10 DNAJB14 DNAJB4 DNAJB9 DNAJC1 DNAJC10 DNAJC13 DNAJC25 DNAJC28 DNAJC3 DNAJC7 DNAL1 DNTTIP2 DOCK11 DORIP1 DPM1 DPP8 DPY19L1 DPY19L3 DR1 DRAM2 DSE DTWD1 DTWD2 DUS4L DUSP1 DUSP10 DUSP11 DYNC1I2 DYNC1LI1 DYNC1LI2 DYNC2LI1 DYNLT3 E2F3 EBAG9 EBF1 EBF2 EBF3 ECHDC1 ECM2 EDEM3 EDNRB EED EEIG2 EFCAB7 EFNB2 EFR3A EGLN3 EHBP1 EIF1AX EIF2A EIF2AK2 EIF2S1 EIF2S2 EIF3A EIF3E EIF3J EIF4E EIF4G3 ELAC1 ELF2 ELK4 ELL2 ELOVL6 ELP4 EMC2 EML4 EMSY ENAH ENDOV ENOSF1 ENPEP ENPP4 ENTPD4 ENTPD7 EPB41L3 EPB41L4A EPC1 EPC2 EPHA5 EPM2AIP1 EPRS1 EPS15 ERAP2 ERBIN ERCC6 ERGIC2 ERI1 ERLEC1 ERO1A ERP44 ESF1 ESR1 ESRRG ETAA1 ETF1 ETFRF1 ETNK1 ETS1 EVI5 EXOC5 EXOC6 EXOSC7 EXTL2 EYA4 EZH2 FAABTP FAM111A FAM114A1 FAM120A FAM135A FAM13B FAM13C FAM151B FAM177A1 FAM184B FAM199X FAM204A FAM3C FAM76B FAM8A1 FAP FAR1 FAR2 FASTKD1 FBXL17 FBXL3 FBXO11 FBXO22 FBXO30 FBXO33 FBXO45 FBXO48 FBXW7 FCHO2 FEM1B FEM1C FER FERMT2 FEZ2 FGD6 FGFR1OP2 FHIP2A FHL5 FIGN FILIP1 FKBP14 FKBP3 FKBP5 FLVCR1 FMNL2 FMO2 FMR1 FNBP1L FNBP4 FNDC3A FNDC3B FNIP1 FOXN2 FPGT FRG1 FRMD4B FRYL FSD1L FST FUBP3 FUNDC1 FXR1 FYTTD1 FZD6 G2E3 G3BP1 GABPA GADD45A GALNT1 GAN GARRE1 GASK1B GCLM GFM2 GFPT1 GGH GGNBP2 GGPS1 GHR GHSR GIN1 GINM1 GJA1 GJC1 GK5 GKAP1 GLCCI1 GLMN GLS GLT8D2 GMFB GMNN GNAI1 GNAQ GNAS GNB4 GNL2 GNL3 GNPDA2 GNPNAT1 GOLGB1 GOLIM4 GOLM2 GOLT1B GPATCH1 GPATCH11 GPATCH2L GPBP1 GPCPD1 GPHN GPM6B GPN3 GPR137B GPR155 GPR180 GPX8 GRPEL2 GRSF1 GSTA4 GTF2A1 GTF2E2 GTF2F2 GTF2H1 GTF2H3 GTPBP10 GTPBP8 GUCY1A1 GUF1 GULP1 GXYLT1 HACD1 HACD2 HAT1 HAUS3 HAUS6 HBS1L HCFC2 HDAC2 HDAC9 HDGFL3 HDIP1 HEATR3 HEATR5B HECA HECTD1 HECTD2 HERC4 HERC6 HIBCH HIF1A HINT3 HIPK1 HIPK3 HIVEP2 HLCS HLF HMGB2 HMGCS1 HNMT HNRNPA2B1 HNRNPA3 HNRNPDL HNRNPH1 HNRNPH3 HNRNPM HNRNPR HNRNPU HOMER1 HOXA5 HPS3 HRH4 HSBP1L1 HSD17B11 HSP90B1 HSPA13 HSPA14 HSPA4 HSPH1 HTATSF1 HYCC1 HYCC2 IBTK ICE2 IDE IFI44 IFI44L IFIT1 IFIT5 IFT57 IGF2BP2 IKBIP IKZF2 IKZF5 IL17RD IL6ST IMPA1 ING2 ING3 INPP4B INPP5F INSIG2 INTS12 INTS13 INTS2 INTS6 INTS6L INVS IPMK IPO8 IQCB1 IQGAP2 IREB2 ITCH ITFG1 ITFG2 ITGA2B ITGAV ITGB1 ITGBL1 ITIH3 ITPR2 ITPRID2 ITSN2 IWS1 JAK2 JCHAIN JMJD1C JSRP1 KANSL1L KAT2B KAT6B KATNA1 KATNBL1 KBTBD3 KBTBD8 KCNN1 KCTD3 KCTD4 KCTD9 KDM1B KDM7A KDR KDSR KGD4 KHDRBS1 KHDRBS3 KIAA0408 KIAA1143 KIF1B KIF21A KIF2A KIF5B KIFAP3 KIN KITLG KLF3 KLF5 KLF6 KLF7 KLF9 KLHDC1 KLHL11 KLHL13 KLHL15 KLHL20 KLHL23 KLHL24 KLHL28 KLHL31 KLHL41 KLHL5 KLHL7 KLHL8 KLHL9 KMT2C KMT2E KMT5A KMT5B KPNA3 KPNA4 KPNA5 KPNB1 KRAS KRCC1 KRR1 KRT80 KYAT3 L2HGDH L3MBTL3 LACTB LACTB2 LAMC2 LAMP2 LARP1B LARP4 LATS1 LBR LCOR LEMD3 LENG8 LEO1 LGALS8 LGALSL LGR4 LIAS LIFR LIG4 LIMCH1 LIN54 LIN7C LINS1 LLPH LMAN1 LMBRD2 LNPEP LNPK LONRF1 LOX LPAR1 LPGAT1 LRCH1 LRCH3 LRP2BP LRP6 LRRC2 LRRC39 LRRC57 LRRC58 LRRC66 LRRFIP1 LRRFIP2 LRRK2 LRRN1 LSM14A LTN1 LUC7L3 LUZP1 LVRN LYAR LYPLA1 LYSMD2 LYSMD3 LYST LYVE1 LZTFL1 MACO1 MAGI1 MAGI3 MAGOH MAGOHB MAGT1 MALT1 MAML2 MAN1A1 MAN1A2 MAN2A1 MAP1B MAP3K1 MAP3K20 MAP3K21 MAP3K7 MAP4K3 MAP4K5 MAPDA MAPK6 MAPK9 MARCHF5 MARCHF7 MARK1 MATCAP2 MBIP MBLAC2 MBNL1 MBNL2 MBTD1 MCC MCL1 MCMBP MDFIC MDM2 MDM4 MDN1 MECOM MED1 MED13 MED13L MED4 MEF2A MEF2C MEGF9 MEIOB MET METAP2 METTL14 METTL4 METTL5 METTL8 MEX3C MFN1 MFSD1 MFSD6 MGA MGME1 MGST1 MIA3 MIB1 MIER1 MIER3 MINDY2 MINDY3 MINPP1 MITF MIX23 MLH3 MLLT10 MLLT3 MMADHC MMD MME MMUT MNAT1 MOB1A MOB1B MOB4 MOCS2 MORC3 MOSMO MOSPD1 MOSPD2 MPDZ MPHOSPH6 MPHOSPH8 MPP7 MRE11 MRPL35 MRPL47 MRPS14 MRPS18C MRPS28 MRPS30 MRPS31 MRS2 MSANTD2 MSANTD4 MSH2 MSH3 MSH6 MSI2 MSMO1 MSRB2 MSTN MT-ATP6 MT-ATP8 MT-CO2 MT-CYB MT-ND1 MT-ND2 MT-ND4 MT-ND4L MT-ND5 MT-ND6 MTAP MTDH MTERF1 MTERF2 MTERF3 MTF1 MTF2 MTIF2 MTIF3 MTM1 MTMR12 MTMR7 MTMR9 MTPN MTREX MTRF1 MTRF1L MTRFR MTUS1 MTX2 MTX3 MXD3 MXI1 MYNN MYO1B MYO5A MYO9A MYOT MYOZ2 MYSM1 MZT1 N4BP1 NAA15 NAA16 NAA25 NAA30 NAA50 NAB1 NABP1 NADK2 NAMPT NANS NAP1L1 NAPEPLD NARS1 NARS2 NAV3 NBEA NBN NCBP2 NCEH1 NCK1 NCKAP1 NCOA7 NDFIP2 NDUFA5 NDUFAF6 NDUFAF7 NEB NEBL NECTIN3 NEDD1 NEDD4 NEK1 NEK7 NEMF NF1 NFAT5 NFE2L2 NFE2L3 NFKBIZ NFYB NGLY1 NHLRC2 NIBAN1 NIFK NIN NIP7 NIPBL NIPSNAP3A NKAP NKRF NKTR NLK NMD3 NME7 NMI NMNAT1 NMT2 NOC3L NOL7 NOL8 NOP58 NOPCHAP1 NOSTRIN NOVA1 NPAT NPEPL1 NPHP1 NPM1 NPTN NR2C1 NR2F2 NR3C1 NR3C2 NRIP1 NRK NSA2 NSD3 NSL1 NSUN3 NSUN5 NT5C3A NT5DC1 NTMT2 NTN4 NTRK2 NUCKS1 NUCLEOLIN NUDCD1 NUDCD2 NUDT12 NUDT21 NUFIP1 NUFIP2 NUP107 NUP42 NUP54 NUS1 NVL NXT2 OBI1 ODR4 OGFRL1 OGN OGT OLA1 OPA1 OPCML OPTN ORC2 ORC3 ORC4 ORMDL1 OSBPL11 OSBPL8 OSGEPL1 OSGIN2 OSR2 OSTF1 OSTM1 OTUD4 OTUD6B OXR1 PABIR2 PABPC1 PAFAH1B1 PAFAH1B2 PAICS PAIP1 PAK1IP1 PAK2 PALMD PALS1 PANK3 PAPOLA PAPOLG PARD3B PARG PARP14 PAXBP1 PBLD PBRM1 PBX3 PCDH17 PCF11 PCGF5 PCGF6 PCMTD1 PCNP PCSK5 PCYOX1 PDCD10 PDCD1LG2 PDCD4 PDCD5 PDCL3 PDE12 PDE1A PDE3B PDE4D PDE5A PDE8A PDHX PDIK1L PDK1 PDLIM5 PDRG1 PDS5A PDS5B PDZD8 PEG3 PELI1 PEX1 PEX11A PEX13 PEX3 PFDN4 PGAP6 PGGT1B PGM2 PGM2L1 PHAX PHC3 PHF14 PHF20L1 PHF3 PHF6 PHLDB2 PHTF1 PHTF2 PI15 PI4K2B PIAS1 PIAS2 PICALM PIGA PIGF PIGK PIK3AP1 PIK3CA PIK3R1 PIKFYVE PIN4 PITPNB PITPNM3 PJA2 PKIA PKN2 PLAGL1 PLCB1 PLCB4 PLCE1 PLCG2 PLCL1 PLEKHA5 PLEKHF2 PLGRKT PLOD2 PLSCR1 PLXNA4 PM20D2 PMEPA1 PMP2 PNISR PNN PNPLA8 PNPT1 PNRC1 PNRC2 POC1B POGLUT1 POLG2 POLI POLK POLR1F POLR3F POSTN POT1 PPARGC1A PPFIBP1 PPHLN1 PPID PPIG PPIL4 PPM1A PPM1K PPP1CB PPP1R12A PPP1R15B PPP1R21 PPP2CB PPP2R2A PPP2R3A PPP2R3C PPP2R5E PPP3CA PPP4R2 PPP4R3A PPTC7 PPWD1 PREPL PREX2 PRKAA1 PRKAA2 PRKACB PRKAR1A PRKAR2B PRKCI PRKD3 PRKG1 PRMT3 PRMT9 PRNP PROM1 PRP4K PRPF3 PRPF39 PRRC2C PRRX1 PRTFDC1 PRXL2A PRXL2C PSIP1 PSMA3 PSMC6 PSMD12 PSMD14 PSMD7 PTBP2 PTBP3 PTER PTGER4 PTGFR PTMA PTP4A1 PTP4A2 PTPN11 PTPN12 PTPN13 PTPN2 PTPN4 PTPRC PTX3 PUM1 PUM2 PUM3 PUS10 PUS3 PUS7 PWWP2A PWWP3B PXK PYGO1 PYROXD1 QKI QSER1 QTMAN R3HDM1 RAB10 RAB11FIP2 RAB18 RAB1A RAB23 RAB28 RAB33B RAB3D RAB5A RAB8B RABEP1 RABL3 RAD17 RAD21 RAD51C RALGAPA1 RALGPS2 RANBP2 RANBP6 RAP1A RAP2C RARS2 RASA1 RASGRF2 RASSF8 RB1 RB1CC1 RBBP8 RBFOX1 RBIS RBL1 RBM12B RBM18 RBM25 RBM26 RBM39 RBM48 RBMS1 RBMS3 RBMX2 RC3H1 RC3H2 RCN2 RCOR3 RDH10 RDH14 RDX RECQL REEP3 REEP5 REL RELCH RELL1 REPS2 REST RETREG1 REV1 REV3L RFC1 RFESD RFK RFTN2 RFX7 RGS1 RGS5 RHOBTB3 RHOQ RIC8B RICTOR RIDA RIGI RIMOC1 RINT1 RIOK3 RIPK2 RLF RLIG1 RLIM RMDN1 RMND1 RMP64 RND3 RNF125 RNF128 RNF13 RNF138 RNF139 RNF141 RNF19A RNF2 RNF20 RNF217 RNFT1 RO60 ROCK1 RORA RP9 RPAP2 RPAP3 RPF1 RPF2 RPP30 RPRD1A RPS6KA3 RPS6KB1 RRM2B RRP15 RSBN1 RSBN1L RSL24D1 RSRC1 RSRC2 RTF1 RTTN RUFY1 RUFY3 RWDD1 RWDD3 RWDD4 RXYLT1 RYBP RYK SACM1L SACS SAFB2 SAMD4A SAMD8 SAMTOR SASH1 SATB1 SATB2 SAV1 SBNO1 SCAMP1 SCAPER SCFD1 SCOC SCP2 SCRN3 SCYL2 SDAD1 SDCCAG8 SEC22A SEC24A SEC63 SECISBP2L SEL1L SEMA3C SEMA6D SENP5 SENP7 SEPSECS SEPTIN10 SEPTIN7 SERAC1 SERBP1 SERP1 SESTD1 SETD2 SETD4 SETX SF3B1 SFXN1 SGK3 SGMS1 SGMS2 SGPP1 SHLD2 SHOC2 SHOX2 SHPRH SIKE1 SIRT1 SIX1 SIX4 SKA2 SKIC3 SKIL SKP2 SLAIN2 SLC12A2 SLC16A12 SLC18B1 SLC1A3 SLC25A24 SLC25A36 SLC25A37 SLC25A40 SLC2A12 SLC30A1 SLC30A4 SLC30A5 SLC30A6 SLC30A7 SLC30A9 SLC33A1 SLC35A1 SLC35A5 SLC35F5 SLC35G1 SLC38A2 SLC38A4 SLC39A10 SLC39A13 SLC39A6 SLC39A8 SLC43A3 SLC4A4 SLC4A7 SLC7A2 SLC9B2 SLF2 SLMAP SLTM SLU7 SMAD4 SMAD5 SMAD7 SMARCA1 SMARCA5 SMARCE1 SMC2 SMC4 SMCHD1 SMCO1 SMG1 SMIM14 SMIM15 SMIM19 SMNDC1 SMS SMURF2 SNAP23 SNRK SNRPF SNX10 SNX13 SNX14 SNX16 SNX18 SNX2 SNX24 SNX25 SNX4 SNX6 SNX9 SOBP SOCS4 SOCS5 SOCS6 SOS1 SOS2 SOX6 SP3 SP4 SPAG1 SPAG9 SPARCL1 SPART SPAST SPATA7 SPCS3 SPECC1 SPEN SPON1 SPOPL SPPL2A SPRED1 SPRYD7 SREK1 SRFBP1 SRP14 SRP19 SRP54 SRP9 SRPK1 SRPK2 SRSF10 SRSF11 SRSF5 SS18 SSB SSPN SSX2IP ST3GAL6 STAG1 STAG2 STAM2 STARD3NL STIM2 STK17B STK26 STK3 STK38L STK39 STRBP STRN STRN3 STT3B STX2 STX7 STXBP3 STYX SUCLA2 SUCLG2 SUCO SUGT1 SUMO1 SUPT20H SUV39H2 SUZ12 SYAP1 SYF2 SYNCRIP SYNE2 SYNJ1 SYNJ2BP SYTL2 TAB2 TAB3 TAF13 TAF1B TAF1D TAF2 TAF4B TAF9B TAOK1 TAOK3 TARDBP TARS1 TASOR TATDN1 TAX1BP1 TBC1D12 TBC1D15 TBC1D23 TBC1D31 TBC1D8B TBC1D9 TBCA TBK1 TBL1XR1 TBPL1 TBX18 TCEA1 TCEAL8 TCEANC2 TCERG1 TCF12 TCF4 TDG TDRD3 TEAD1 TECRL TENT2 TENT5A TERB1 TERF1 TET2 TEX30 TEX9 TFAM TFRC TGDS TGFB2 TGS1 THAP1 THAP2 THAP5 THAP6 THOC1 THOC2 THOC7 THUMPD1 THUMPD3 TIA1 TIAL1 TIGD7 TIMM21 TIPARP TIPRL TLK1 TLK2 TM2D1 TM2D2 TM7SF3 TM9SF2 TM9SF3 TMA16 TMCO1 TMED1 TMED10 TMED5 TMED7 TMEM106B TMEM107 TMEM123 TMEM129 TMEM131 TMEM161B TMEM170B TMEM182 TMEM209 TMEM220 TMEM243 TMEM260 TMEM263 TMEM33 TMEM38B TMEM39B TMEM47 TMEM50A TMEM59 TMEM60 TMEM64 TMEM65 TMEM68 TMEM87A TMEM87B TMF1 TMOD2 TMOD3 TMPO TMTC3 TMTC4 TMX3 TNFAIP6 TNIK TNKS2 TNPO1 TNRC6C TOGARAM1 TOM1L1 TOM1L2 TOMM70 TOP1 TOP2B TOPBP1 TOR1AIP2 TOX4 TPK1 TPM4 TPR TPRKB TPX2 TRAK2 TRAPPC13 TRAPPC6B TRAPPC8 TRIM13 TRIM2 TRIM23 TRIM24 TRIM33 TRIM37 TRIM44 TRIM55 TRIM56 TRIP11 TRMT10A TRMT10B TRMT10C TRMT11 TRMT13 TRMT1L TRMT5 TRMT6 TRMT61B TRNT1 TRPM7 TRPS1 TSEN15 TSHZ1 TSLIG3B TSNAX TSPAN12 TSTD2 TTBK2 TTC14 TTC21B TTC23 TTC27 TTC3 TTC33 TTC5 TTC9C TTLL7 TUBD1 TUT4 TUT7 TWF1 TWSG1 TXLNB TXLNG TYW3 TYW5 U2SURP UAP1 UBA3 UBA5 UBA6 UBASH3B UBE2B UBE2D1 UBE2H UBE2K UBE2V2 UBE2W UBE3A UBLCP1 UBN2 UBP1 UBR1 UBR3 UBXN2A UBXN4 UCHL5 UEVLD UFL1 UFSP2 UGCG UGDH UGGT1 UGP2 UHMK1 UMAD1 UPF2 UPF3B URI1 USO1 USP1 USP14 USP15 USP24 USP25 USP28 USP34 USP37 USP38 USP47 USP48 USP53 USP6NL USP8 USPL1 UTP11 UTP20 UTP23 UTP3 UTP6 VAMP4 VAMP7 VASH2 VAV3 VBP1 VCAN VCPIP1 VCPKMT VEZF1 VGLL3 VIRMA VMP1 VPS13A VPS13C VPS26A VPS36 VPS37A VPS4B VPS50 VPS54 VRK2 WAC WAPL WASHC3 WASHC4 WASL WBP4 WDR12 WDR35 WDR36 WDR44 WDR48 WDR53 WDR75 WDR76 WSB1 WWC2 WWP1 WWTR1 XIAP XPA XPO1 XPOT XPR1 YAF2 YARS2 YES1 YIPF4 YIPF6 YOD1 YPEL2 YPEL3 YTHDC1 YTHDC2 YTHDF3 YWHAB ZBED5 ZBTB1 ZBTB10 ZBTB11 ZBTB25 ZBTB26 ZBTB33 ZBTB34 ZBTB35 ZBTB38 ZBTB41 ZBTB43 ZBTB44 ZC3H12C ZC3H13 ZC3H15 ZC3H6 ZC3H8 ZC3HAV1 ZCCHC14 ZCCHC2 ZCCHC7 ZCCHC8 ZCCHC9 ZDHHC17 ZDHHC2 ZDHHC21 ZEB1 ZEB2 ZFAND1 ZFC3H1 ZFHX3 ZFHX4 ZFP2 ZFP28 ZFP30 ZFP36L2 ZFP62 ZFP69B ZFP90 ZFR ZFYVE16 ZHX1 ZKSCAN1 ZMAT3 ZMPSTE24 ZMYM1 ZMYM4 ZMYM6 ZMYND11 ZNF12 ZNF148 ZNF184 ZNF197 ZNF200 ZNF248 ZNF251 ZNF26 ZNF277 ZNF280B ZNF280C ZNF281 ZNF283 ZNF292 ZNF318 ZNF326 ZNF507 ZNF514 ZNF527 ZNF565 ZNF583 ZNF596 ZNF606 ZNF638 ZNF639 ZNF644 ZNF649 ZNF654 ZNF667 ZNF697 ZNF800 ZNF84 ZNHIT6 ZNRF2 ZRANB2 ZSWIM6 ZUP1 ZWILCH

Column: 40104_2019_412_MOESM13_ESM.xlsx-T0T1_WGCNA_Pink_module-Unnamed_1; 40104_2019_412_MOESM13_ESM.xlsx-T0T1_WGCNA_Pink_module-Unnamed_5; 40104_2019_412_MOESM13_ESM.xlsx-T0T1_WGCNA_Pink_module-Unnamed_9; 40104_2019_412_MOESM13_ESM.xlsx-T0T1_WGCNA_Pink_module-Unnamed_13; 40104_2019_412_MOESM13_ESM.xlsx-T0T1_WGCNA_Pink_module-Unnamed_17; and 2 more
Genes (45): ARID4A BCLAF1 CCAR1 CD2AP CEBPZ CIRSR CSPP1 CWC22 CWF19L2 DNAJC2 EIF5B ESCO1 FILIP1L GCC2 GOLGA4 JADE1 KTN1 LARP7 MPHOSPH10 NEXN NFIA NSRP1 PCM1 PMS1 PPP1R3A PPP4R3B PRPF40A RBM41 RESF1 ROCK2 RSF1 SAMD9 SCAF11 SEC62 SENP6 SLK SMC3 SMC6 TRDN UACA USP16 XIRP2 ZCRB1 ZNF146 ZNF25

Column: 40104_2019_412_MOESM13_ESM.xlsx-T0T1_WGCNA_Yellow_module-Unnamed_1
Genes (536): ABT1 ACAA2 ACAD11 ACBD6 ACCSL ACIN1 ACOT9 ADGRA3 ADH5 AGK AHSA1 AKR1C2 ALDH2 ALG5 ALKBH1 ALS2 AMFR AMMECR1L ANAPC7 ANK1 ANXA7 APEX1 APIP APOO AQP11 ARF4 ARHGAP10 ARIH2 ARL8B ARNT ARPC3 ARPC5L ARV1 ASB8 ASCC1 ATG4A ATMIN ATP5F1C ATP5ME ATP5PF ATP5PO ATP6V1B2 ATP6V1D ATP6V1E1 ATXN7L1 BDH2 BEX1 BICD2 BLMH BNIP1 BPGM BRD8 BRK1 BTF3 BTG1 BTRC BUD13 BZW2 C11orf52 C14orf119 C1orf21 C2orf42 C2orf68 C9orf78 CA3 CASP6 CCDC28A CCDC60 CCNDBP1 CCT4 CDC42SE1 CDIN1 CDK2AP1 CEP192 CFDP1 CHCHD1 CHCHD4 CHRAC1 CHTOP CIAO1 CLIC5 CLNS1A CLP1 CLYBL CMBL CMTR1 CNIH4 CNOT1 CNOT8 COA7 COG3 COMMD1 COMMD3 COPA COPS4 COQ2 COQ7 COX17 COX18 COX7A2 COX7B CRK CSNK2A2 CTDSP2 CTNNB1 CUL4A CUTC CWF19L1 DAP3 DAPK2 DCAF12 DCTN5 DERL1 DERL2 DESI2 DGCR8 DHX35 DHX38 DNAJC8 DYM DYNLL2 EAF1 ECD EIF1B EIF3H EIF4A1 EIF4E2 EIF4EBP2 EIF4ENIF1 EIF4H ELAVL1 ELP3 EMC3 EMP2 EPDR1 ERCC3 ETFDH EWSR1 EXO5 EXOC4 EXOSC3 EYA3 EZH1 FABP5 FAHD1 FAM162A FAM32A FASTKD3 FBXO9 FH FKRP FOCAD FRMD3 FYCO1 GALC GALM GDE1 GET1 GHITM GIGYF2 GIT2 GLUL GLYR1 GMPS GNPAT GOLGA7 GPBP1L1 GPD2 GPN1 GRK3 GTF3A HADHB HARS2 HAUS8 HDDC2 HERPUD1 HIBADH HIKESHI HMG20A HMGN2 HNRNPL HSBP1 HSPB8 HSPE1 IFFO2 IFT38 IFT46 ILF2 INTS14 INTS7 IP6K2 IPO5 IPPK ISCA2 IST1 ITGAE ITGB1BP1 JOSD1 KANSL2 KCNMA1 KCTD10 KDM1A KDM5B KIF13A KLHDC2 KPNA2 LAPTM4A LARP1 LAS1L LDAF1 LDHA LSM8 LTA4H LYRM1 MAGEF1 MAIP1 MANF MAP1LC3B MAP2K6 MAP3K4 MAPK14 MAPKAP1 MAPRE2 MARF1 MCPH1 MCU MDH1 ME1 MED11 MED28 MED7 METAP1 METAP1D METTL6 METTL9 MFAP1 MOCS3 MORF4L1 MPC2 MRPL13 MRPL19 MRPL22 MRPL33 MRPL43 MRPL44 MRPL9 MRPS15 MRPS22 MRPS33 MRPS5 MRRF MSL3 MT-CO3 MTCP1 MTMR8 MTO1 MYL1 MYL12A MYPN NAPG NBR1 NCAPD2 NDUFA1 NDUFAF5 NDUFB4 NDUFB6 NDUFC2 NDUFV2 NEK9 NFATC2IP NFATC3 NFE2L1 NFKB1 NIT2 NOL9 NOLC1 NONO NRF1 NSF NUDT13 NUDT19 NUDT3 NUDT7 NUP160 NUP37 OAZ2 ORC6 OSER1 OXSM PARD3 PDE4DIP PDLIM3 PDSS2 PEX2 PFDN1 PGBD1 PGK1 PHACTR4 PIGC PIGV PIM1 PITHD1 PLCL2 PLEKHB2 PLIN2 PLPP1 PMPCB POGK POGLUT2 POLD3 POLE4 POLR1E POLR2B POLR3C POPDC3 PPA1 PPA2 PPIL1 PPM1L PPP1R14C PPP1R8 PRDX3 PRELID1 PRELID2 PRKCQ PRKD1 PRKRA PRPF38A PSEN1 PSMA4 PSMA5 PSMC1 PSMC2 PSMD11 PSMD6 PSPC1 PTCD3 PTGES3L PTPRM PWP1 QRICH1 QRSL1 RAB32 RABIF RAD52 RAP2B RASSF3 RBBP5 RBM15 RBM17 RBM28 RBM5 RCAN2 RCL1 REPS1 RFC3 RFC5 RGL1 RGN RHEB RIOX1 RIOX2 RMND5B RNF114 RNF14 RNF4 RNF41 RPIA RPL11 RPL17-C18orf32 RPL26 RPL31 RPL34 RPL36A-HNRNPH2 RPL36AL RPL37 RPL4 RPL5 RPL7 RPL7L1 RPRD1B RPS12 RPS15A RPS17 RPS25 RPS3A RPS4X RPS6 RRAGB RRM1 RTN4IP1 SAAL1 SAP30L SAR1B SARAF SCAF4 SCO1 SDHD SECISBP2 SEL1L3 SELENOF SELENOS SERINC3 SF3A3 SFSWAP SFT2D2 SH3BGR SH3BP5 SH3YL1 SIN3A SIRAL1 SKIC8 SLC15A4 SLC25A12 SLC25A4 SLC25A5 SLC26A2 SLC31A1 SLC35E1 SLC39A9 SLC7A6OS SLC9A6 SLIRP SLN SMG7 SMPX SMU1 SMYD2 SNRNP35 SNRNP40 SNRPG SOD1 SPCS1 SPRTN SPRY3 SPTBN1 SRPRB SRSF3 SRSF9 SS18L2 SSR3 STAM STK17A STK35 STMN1 STN1 STRAP SUDS3 SUGCT SUPT3H SUPT4H1 SUPT7L SUPV3L1 TAF11 TAF12 TAF5L TBX6 TCEAL1 TCF3 TCP1 TFB1M TIGD2 TIMM8B TLCD1 TM2D3 TM6SF1 TMA7 TMBIM6 TMEM117 TMEM138 TMEM183A TMEM192 TMEM39A TMEM41A TMEM70 TNPO3 TOMM20 TOMM7 TPT1 TRIB2 TRMT2B TRNAU1AP TRUB2 TSR1 TSR2 TTC1 TWNK TXNDC17 TXNL4A UBAP1 UBE2D2 UBE2Q1 UBE2R2 UBE2V1 UCK2 UMPS UNC50 UQCC1 UQCC6 UQCRC2 UQCRFS1 USF1 UST UTP18 UTP25 UXS1 VAPA VDAC3 VPS72 WDR11 WDR82 XPO7 XRCC5 XRN2 YBX1 YRDC YWHAH ZCCHC17 ZFAND5 ZKSCAN5 ZNF207 ZNF239 ZNF263 ZNF407 ZNF410 ZNF496 ZNF641 ZNF7 ZNF740 ZNF75D ZNF789 ZNFX1 ZNHIT3 ZSCAN16 ZSCAN20 ZSCAN26
